Gene lists read by software from the paper's tables and supplementary files (Rummagene). Names were converted to human gene symbols, whatever the organism studied; row order is not kept.

Genes (8): NADK, SLC7A5, RDH12, ARL5B, BCO2, MT-CO1, ABCB8, TMPRSS15
Column: peerj-07-7182-s003.xlsx-Sheet1-gene_name
Caption: each gene were normalized to those of β-actin (β-actin-f: 5′-AGTAGCCGCCCTGGTTGTAGAC-3′; β-actin-r: 5′-TTCTCCATGTCGTCCCAGT-3′). The primers (**Supplemental Information 2**)  List of the primers for qRT-PCR  Click here for additional data file

Paper: PMC6601604
